Paper: PMC9885127
Gene lists read by software from the paper's tables and supplementary files (Rummagene). Names were converted to human gene symbols, whatever the organism studied; row order is not kept.

Column: DataSheet1.docx-1-Gene; DataSheet1.docx-2-Gene; DataSheet1.docx-3-Gene
Caption: Click here for additional data file
Genes (13): PTPRC ATG16L1 FCGR2A TNF IL17RA TNFRSF1A FCGR3A KLRC1 HLA-E HLA-DQA1 TNFRSF1B CCNY TRAF1

Column: DataSheet1.docx-4-Gene
Caption: Click here for additional data file
Genes (11): FCGR2A KLRC1 CCNY HLA-E TRAF1 TNFRSF1A TNF IL17RA ATG16L1 TNFRSF1B PTPRC
